Gene lists read by software from the paper's tables and supplementary files (Rummagene). Names were converted to human gene symbols, whatever the organism studied; row order is not kept.

Genes (10): CYP2D6 UGT1A4 CYP3A4 CYP1A2 UGT2B10 UGT1A3 CYP3A5 UGT1A8 CYP2C19 UGT1A1
Column: pone.0319037.s004.docx-0-Gene

Genes (15): HRH1 HTR2C ABCB1 HTR2A DRD4 SLC6A2 AKT1 DRD2 COMT DRD3 ANKK1 DRD1 TNIK DTNBP1 SLC6A3
Column: pone.0319037.s005.docx-0-Gene

Paper: PMC11884701
